Paper: PMC10804696
Source: Rummagene, which extracts columns of genes from supplementary tables. Genes are given as human symbols even where the study used another organism, and not in the table's order.

Column: 12929_2024_1001_MOESM1_ESM.docx-1-Gene
Genes (6): CD248, GAPDH, TGFBR2, TGFBR1, COL1A1, COL3A1
